Paper: PMC11915858 (part 2 of 2)
Source: Rummagene, which extracts columns of genes from supplementary tables. Genes are given as human symbols even where the study used another organism, and not in the table's order.

Column: jvi.01962-24-s0004.xlsx-TableS5-Table_S5
Genes (600): ABCG1 SLC1A3 SLC30A1 IFIT3 CD80 TRIM22 CCL3 BTN2A1 KDM6A SEC22B CXCL11 BHLHE41 UBE2E1 SIPA1L1 NCF2 DDIT3 PSMC1 ABL2 GBP5 RFTN1 CYP1B1 DRAM1 ACO1 TMEM176A C1S KCNJ2 ISG20 DCP1A APOL3 CXCL8 OASL ANXA7 CLIC4 GIMAP5 DIP2B EIF1AY CCL4L2 CYB561A3 EREG TNFAIP3 TP53INP2 SKP1 NCOA4 MXD1 MIA3 PPM1K BASP1 TNFSF10 BIRC3 LCP2 PTPN2 BRIP1 SLU7 IL15 SIRPA SAV1 TNFAIP8 OTUD1 S100A11 LAP3 GBP1 SUSD6 CALCOCO2 GLRX DICER1 SOD2 PSMA6 CD44 TCN2 PNRC1 SAMTOR AIM2 C1RL FNDC3B PLA2G7 APOL2 SAMD9 IFIT1 DNAJA1 MGST1 CCR5 SAMD4A TMEM140 HLA-B CMPK2 CMKLR1 UBE2E2 ARMCX3 ANKUB1 PLCL1 GK HERC6 CD86 OAS2 NHLRC3 PCNX1 SIK3 DAPP1 CD83 CCPG1 PPP3CC OAS1 TANK ATXN7L1 MTF1 TRANK1 LACTB CASP4 RAB8B SLC31A2 EIF5 ADAM28 NBN FAS TTC28 CCL8 OAS3 AKT3 ZNG1B SERPINA1 NR3C1 DDX60L TRIM38 CCL23 RAB13 AMPD3 MYL12A BAZ1A TIA1 VAMP5 GABARAP DHX58 CHMP5 SUPT3H UBE2L6 CXCL10 GTF2B PRKCH TMBIM6 IGF2R ARL6IP5 SCPEP1 MSANTD3 ZC3HAV1 SAMSN1 HLA-DPA1 CASP7 MT1H MX1 GBP3 YPEL5 LILRB4 FMNL2 EIF1B CD38 DOCK8 PLIN2 AIFM2 NT5C3A SLC31A1 KMO TRIM69 KLF6 HLA-DMA RNF213 NCF1 RUNX2 C3 HLA-DPB1 AK8 XAF1 LRRFIP2 GLIS3 RAP2C PHF21A SGPP2 IDO1 GPR132 DSE HLA-DRB1 ELF1 B4GALT1 ATP6V1H TNF ACP2 IFI44L ATP6V0E1 ITGA5 ANKRD22 NLRC5 TMEM138 N4BP1 MYO10 CFLAR BMAL2 SAT1 STOM TNFSF13B CREBRF HIVEP1 TRAF3IP2 NOTCH2 HELB GM2A FAM20A CCL7 MYOF UBB PSME2 RNF19B ENPP2 ABTB2 PLA2G4C PLEK ARID4B SOAT1 IFITM3 PILRA CUL1 RIGI SLC41A2 P2RX4 BTN3A3 IKBKE FNIP2 TBK1 RTP4 MBNL1 IL15RA ADGRE1 MT1G NKG7 IFI35 NEURL3 SQOR SMIM26 GRAMD1A MCOLN2 TYMP CYRIA IFI27 SRSF5 SELENOK XRN1 TDRD7 NBDY MGAT1 KCNE1 HLA-DQA1 TAPBP IFIH1 C2 RBMS2 CDK14 TAX1BP1 CD53 NFE2L3 MRAS TXNIP EPSTI1 CYP27B1 TMEM268 C5orf15 NFKBIA UGP2 NMI HS3ST3B1 C1orf54 HLA-DRB5 SPPL2A SRD5A1 ABI1 CIRSR USP15 TNIP1 CTNNBL1 IRF2 SP100 HBP1 PSTPIP2 CFB HDX TSC22D2 IGSF6 DOP1A PCGF5 SOS1 SRGN CRIM1 RSAD2 SLC2A6 PATL2 CD74 PDE4B HLA-A PLAAT4 SLC16A6 IL6ST CASP8 CHD2 TBC1D9 PLSCR1 VOPP1 ANKRD44 SAMD9L ARLN B4GALT5 BCAS3 IRF1 GLA PTGER4 PRPF3 MT1E ELOVL7 SP140 ELMO2 TLR8 APOL1 MN1 MX2 SLFN5 TRIM21 PSMD11 TXN SRP54 EMC2 RUFY3 SLC39A8 PTGIR CCL5 IFIT2 CELF1 SDCBP LRRK2 TFEC UPB1 IDO2 PSMA3 HK2 PTPRJ CXCL9 CHST11 JAK2 DDX60 C1QB RBM43 OPTN ARHGEF3 TMSB10 HLA-C SERINC1 LHFPL2 SRC LPXN PELI1 STAT1 ANXA4 STAT4 GNS KDM7A PLD1 AP5M1 SERPING1 IFI6 TVP23B BCL2A1 WDFY1 KLHL28 PML PLXNC1 GBP4 RNF19A CDC26 UNC5C CDC42SE1 CD58 CAPG N4BP2L1 TOX4 H1-0 LYSMD2 OSCAR MRPS18C TAP1 HIVEP2 FILIP1L MAT2B CD274 DOCK4 APOL6 CRYBG1 HARS1 RAPGEF2 NCK1 MFN1 CD40 CTSL PSMC2 LRCH1 MT1M DAXX STAG2 SLAMF7 ZP3 PTGER2 MITF NFKB1 CLIC2 ADM RIPK1 BANP ZNF267 RAB12 NFAT5 BCL2L14 NBPF19 RNF144B TRAF1 ZBTB43 NR4A3 CNOT4 RNF13 TLR1 PRR13 TTC39B MBD2 TSC22D1 ATF5 IL1RN APOBEC3A NR1H3 RNF24 SLC7A7 UBE2Z ARAP2 TAGAP CSF2RB ACSL1 ATF3 INSIG2 DYNLT1 C3AR1 SERPINB9 ADPGK CASP1 TMEM176B STK17A AQP9 STX11 VRK2 NECTIN2 HLA-F PSD3 ATOX1 MAML2 FAR2 NUPR1 IL18 PSMA5 UGCG SMCHD1 ARL4A PPP2R2A FOXO3 JAK3 UBC HLA-DQA2 DLD WTAP ANKRD33B PLAUR PTPRC GCA GPBP1 CCL4 ZC3H12C TMBIM1 TNIK CCRL2 RIPK2 FCER1G SMAP2 TMEM219 TP53BP2 BTN2A2 IL4I1 GSDME DNAAF1 KYNU KIAA0040 TNFRSF9 EPG5 ANXA1 SNX10 BLZF1 ZNFX1 PARP9 N4BP2L2 MYO1G H2BC11 ZNF277 RIPOR2 HLA-DRA B2M ADAM17 CCL18 PARP15 DECR1 CLEC4E ZNF281 ACOD1 CCR7 TRAFD1 OSER1 GCC2 NIBAN1 MDM2 IFITM1 PSMA4 ST3GAL1 GPD2 C14orf119 HERC5 PSMB7 RDX ATP6V1G1 PTAFR CNIH4 VMP1 GCH1 MT1X CD48 PSMB8 KCNMA1 CYLD LYN SEMA3C IL2RA CDKN1A CCL3L1 RIMOC1 MCL1 P2RX7 MR1 DEFB1 TNFAIP6 PARP14 NCOA2 MT1F DUSP10 WARS1 IL10RA AOAH MCTP1 CALHM6 ADD3 PATL1 ALAS1 RBM47 BAALC ADAMDEC1 IFI44 PLCB4 FAM168A GBP2 COXFA4L3 STAT2 COA1 ZHX2 ARID5B PLEKHM3 LIMK2 ITGB8 RCAN1 CLEC2B GIMAP8 IL6 CTSS MICU1 USP6NL NUB1 PRKAG2 DENND1B H2AC6 NCSTN ICAM1 SUPT4H1 SP110 SLCO3A1 IL18BP CDC42SE2 BTG1 KANSL1L ZNRF2 RUBCN MT2A LSS IL32 PDE4DIP SLC7A11

Column: jvi.01962-24-s0004.xlsx-TableS5-Common_DEGs_in_comparisons_between_infected_compared_to_uninfected_control_and_bystander_compared_to_uninfected_control
Genes (807): ATP5F1C GNPDA1 MT-ND2 LMTK1 NME1 GGA2 FDFT1 DLGAP5 ZSWIM6 LDHB NFIC PANK3 SLA LSP1 PRKDC ATP5PB TYMS LAT2 RPL18A CALR RPL24 FADS2 F13A1 ANP32B MYO1F ITGB5 ATP5PD MRPL54 DDX46 UBL5 AIF1 RPL5 LILRB5 EIF3K IGF1 RPL22L1 RAB5C PDIA6 MGAT5 COX6A1 EEF1B2 ERCC1 ANAPC11 RRM2 RPL36 WDFY3 RPS12 FRMD4A RAD23A RPS5 SNX24 C1orf162 RPL23A RPL31 BLOC1S1 RPL17 ATP5F1E NAA10 SLC36A1 PCBP2 COL23A1 GNG2 GPI A2M FOXN3 RAC2 CKAP2 RPS4X BTF3 PHC2 SPG21 HEATR3 EIF3A PATJ H2AZ1 ATP5MJ TMSB4X RPL15 CYFIP1 FDPS INSIG1 RPS15 NDUFA2 PA2G4 SNX6 GLIPR1 RUNX1 AGFG1 APBB1IP RPL39 PYGL CENPP PFN1 RPS13 SLC7A8 ZCRB1 FABP5 FKBP1A RPL10 MICOS10 NPL TPI1 TUBB H1-3 CENPX ANKRD36C HMMR CLTA SCD PEBP1 ARPC3 RPL18 CRYL1 MT-CO1 RNASE6 STK10 NOP56 RPS27A RPS9 KLHL18 KLF10 TMEM106C ARHGDIB NACA ASPH RPL34 HMGA1 ANXA11 SNCA LRRC58 STMP1 DIAPH3 EEF1A1 SET ENO1 EEF2 SRRM2 SSRP1 FTL TNS1 RAPH1 EIF5B NAP1L1 SKA2 ILF3 CFL1 ATP5F1B CANX CENPK RAB31 DBI FOS CD28 RPL13A RCBTB2 ARPC2 SYK TBC1D4 XRN2 RAP2B IDH2 RPL6 PHKB TTC3 TRAPPC1 SNRPF RPLP1 SLC16A10 BIRC5 AHNAK FKBP2 CPVL TECR LSM5 ANLN ATP6AP2 SAMHD1 ATP8B4 PLXND1 MKNK1 ANAPC15 RB1 DHCR24 NDUFA3 CHID1 RUBCNL ATP6V0D1 THBD PMP22 MT-ND6 RNF141 NOPCHAP1 ZNF652 SPTSSA HSP90AB1 MYBL2 ATP5ME RAB32 APPL1 TPM3 MAPK13 MDFIC IDH1 NSA2 ST3GAL6 EIF3L CRTAP YWHAE CMIP RPS11 RPS23 BMP2K TUBB4B UQCR10 TRERF1 MT-CO3 LAMTOR1 RPL10A NDUFC2 ME2 SNRPG RPL35A INPP4A ZNF331 NDUFS5 TIMP2 MRC1 GTSE1 PLXDC2 PLAU PSTPIP1 SIGLEC7 RPL19 MELK HSP90B1 BLVRB SOD1 RPL7 PHPT1 RPS20 LGI2 CD14 SLC25A5 PTBP1 SH3PXD2A AURKB RAN S100A9 MCM4 EFHD2 FAM162A SLC20A1 FAU MLEC HSPD1 DIP2A BRCA1 ACTR2 GNAQ GMFG RPS25 DUT PRKACA ZYX PKIB HNRNPA2B1 NPM1 LGALS1 P4HB GPX4 EIF4G3 CD93 RPS15A TRAK1 RPS16 LYPLA1 FCGBP MS4A6A FRMD4B FOXM1 HSPB1 TPCN1 GOLGA3 PPARD PKM DENND4B ACLY SEPTIN11 RXRA RACK1 ARHGAP22 SMC4 SCFD2 TCERG1 GAPDH RPL35 ELOB SULT1A1 TCF12 RPS3 ITPR2 TKT COX5A DCAF12 OST4 MT-CYB NFIA MSMO1 C19orf53 SPG7 YWHAB ATP5MK FOXK2 TBXAS1 CACNA2D3 TFRC SH3TC1 SELENOP RPLP0 CSF1R PRKCA MDH2 RPS24 PTMA SFMBT2 POLR2J SLC2A9 PRKACB RPL13 NAIP MKI67 CENPN CDKN3 ARHGAP9 VAV3 FCN1 STAB1 HADH BANF1 SMYD3 COTL1 GTF3A KIF20B RPL21 PABPC1 VAMP8 ALOX5AP NCAPG OAZ1 VSIG4 MICOS13 ITGA4 MT-ATP6 PCLAF H4C3 VDAC1 TBC1D9B MMD BNIP3L RASSF1 NCKAP1L FBL SLC25A39 GTF2A2 COX20 GNAI2 WDR26 NDUFB2 ARHGAP18 COX4I1 SLC4A7 TACC3 C2CD5 MRPL17 RPL22 NPC2 CCT6A CMTM7 S100A10 PRNP RGS2 CORO1A COLEC12 HGSNAT NDUFV3 MT-ND1 DEF8 RPS29 JPT1 UXT PCNA USP36 TNFRSF11A FXYD5 PPIP5K2 LPIN1 LSM2 SSR4 EDF1 PRR11 GNAS HSPE1 ENC1 TIMM8B EMP3 PRKCB MYH9 RGS18 SNX5 RPS14 CENPW DAB2 EMILIN2 RPS2 BRI3BP NAMPT GGCT AP1S2 TANC2 PFDN5 PAICS NCAPH SGK1 GATM LRP1 DHX15 SLIRP YBX3 COLGALT1 MAP3K3 DNMT1 IQGAP1 DHFR RPL38 LDLR IMPDH2 AIG1 HPRT1 BARD1 ANKH HPCAL1 HERPUD1 CEMIP2 RPL37 TK1 RPL8 SMC1A PID1 APPL2 MT-ND5 CCNI HIVEP3 FLI1 ATP5MC3 GAS7 CENPF ARL6IP4 POLA1 TMA7 RPL41 GASK1B PLEKHA7 NEDD8 EIF4B TRPS1 CALM2 BCAT1 COX8A TOMM22 ELMO1 KIAA0930 RPS18 RPS10 NUCLEOLIN RPS7 HSP90AA1 ATP5PF ENG ARPC1B RPS19 AHCY CDC42 SPIDR UQCRQ AP2S1 CIT TRMT112 COMMD6 COXFA4 MYO5A SUGP2 CDK1 HIF1A DNAAF9 RPS28 BRI3 GSTP1 SERBP1 SCAMP2 RPL23 NIPSNAP2 IPCEF1 UQCRH LDLRAD4 RNF130 CCDC88A IPO7 FAM120A DOCK2 FCHSD2 IVNS1ABP ZBED11 EEPD1 TOMM7 HSPH1 RPS21 CEP128 PPT1 SYNCRIP PTK2 INPP5D UQCRB SFPQ HMOX1 PTPN22 PPP1CA ASPM IL10 CHCHD2 CDK2AP2 LST1 HMGN2 RPL30 TACC1 ADORA3 STMN1 H3-3A LAMTOR4 SMC2 RPS4Y1 HMGB1 TOP2A TGFBR2 NSD2 CEP55 ATP5MC1 HNRNPAB SMS YWHAH SLC11A1 P2RY8 RBBP7 HOOK3 RPL14 CKLF MYO9B ADK TNFRSF21 SYT1 TBC1D14 SHCBP1 RPL12 SLC25A3 KNL1 CKS1B EIF1AX ACER3 ANAPC5 QKI RNASE1 NCOR2 UBAC1 S100A4 HP1BP3 FCGRT LBR CD300A ANXA6 RPA3 ZFP36L1 PDE3A PCBD1 PARVG ITSN1 EPS8 PTTG1 CLSPN TYROBP PLCB2 LDHA DNM2 RPL9 MIOS FERMT3 MAP3K1 MCM3 ENOSF1 PARVB DUSP1 ACACA ACTG1 ARRB2 MRPL20 ZNF710 ADAM9 SPCS3 NDUFAF2 ARL6IP1 MTSS1 RPL3 PIK3R1 PARK7 AP1B1 RHOA SNRPD2 TUBA1B TPX2 NDUFB1 TUBA1A GDI2 GUSB AP3D1 AP2M1 ACTB ATP5MF ANKS1A RPL27 RPSA TMEM141 RAP1A NDUFB6 MCM6 HES1 GNB1 NISCH PEPD CCNB1 FAM13A MYO7A PHTF2 EEF2K RPS26 ADGRE2 RAC1 RPL36A CENPE MACROH2A1 MT-CO2 FADS1 GRAMD4 ARL4C ATP5MC2 YBX1 COX6B1 RPS6 RPS17 LY96 BNC2 RPL29 AP2A2 RIN3 RRM1 S100A6 CYRIB TROAP COX6C MRO ALDOA EFCAB14 CD9 CD163L1 TPST2 SERF2 ATP5F1A NLN HADHA TNRC18 H1-5 HNRNPA1 COX7C CALM3 MT-ND4 UBA52 STK17B NCAPG2 ITGAM KIF11 HSPA8 LMNA UQCC2 HBEGF ETV5 CLTC NDUFV2 CAT ME1 NRP1 KCNAB2 TMEM14B LSM4 CCT4 FANCI ARPC4 MT-ND3 RPLP2 ZFHX3 TBL1XR1 HMGB2 FGD4 FUCA1 NUCKS1 CD99 SYNE1 UCP2 RPL26 IPO5 SGO2 RPL32 ZMIZ1 UQCRC1 SH3BGRL3 APLP2 GAS2L3 WWP1 TXNL4A HCST CBX5 CSE1L UBE2G2 GSN POLR2L LRMDA MERTK MEF2C RPL37A NUTF2 SREBF2 NEK10 TNFRSF1B MAML3 NDUFA1 TREM2 PARP1 SLC25A6 ZNF106 CIAO2A TAF15 PPIB ARHGAP26 ID2 MAF H2AZ2 CKS2 EEF1D SH3BP2 RPS3A EMB TPT1 MGAT4A RPL11 CAMK2G RGS10 TPRG1 ATP5PO PPIA PITPNC1 ACAT2 ZWINT ARPC5 SLC26A3 EIF3F TGFBR1 MCM7 SAE1 NCF4 NDUFB5 LSM3 NUSAP1 ATP5MG ST6GAL1 GPR34 SEPTIN9 NCAPD2 SPRED1 LUC7L3 GNA15 RPL4 GLO1 HNRNPL TGFBI ATAD2 SERPINB6 RPS27 STARD13 RPS8 SRSF1 CAP1 MAZ TTYH3 HNRNPH1 SLF2 CAPZB NUDT1 KCTD12 NEK6 RPL27A RPL7A

Column: jvi.01962-24-s0004.xlsx-TableS6-Table_S6
Genes (313): MET USP12 CST3 IL31RA HNRNPC ATP2B1 CCL20 SAR1A IFITM2 GRB2 EGR1 JAZF1 WDR74 DNAJB4 EPB41L2 CTSD PTDSS1 MYL12B PLEKHA4 SIGLEC1 NRG2 CAST XPNPEP1 GSTM3 PSENEN LARP4B LITAF CELF2 DNAJB5 RYBP TMOD2 DOCK10 MECP2 AFF4 ARAP1 CD300E EXOC5 HPSE HRH1 KLHL6 LGALS9 RNLS KDM5B CFAP54 PIM1 RPS6KC1 REDIC1 SGPL1 THBS1 TLE5 ANP32A AK4 SDC3 TAOK3 SDC4 LY86 IL1R1 SLC2A3 CLEC7A IL1B UBN2 FAM124A C1QC PTK2B FZD4 PPP4R2 GHITM C12orf57 CCDC50 LAMA3 EXT1 SLC1A2 VWA5A LAPTM5 GTPBP4 DENND4A IRAK2 RNF181 MAP4K4 PTPRE PLA2G4A FKBP3 ADAP2 TUBA1C DNAJC5 C19orf12 CYB5A SFT2D1 BET1 RHOG RASGRP1 USP13 RETREG1 NEMP1 SDS CITED2 SRSF7 HSCB IGFBP6 LRRC28 EVL MAP4K5 BACH1 FMN1 NEDD1 EZH2 SLC9A9 JAKMIP2 RORB RANBP3L TTC23 SSR2 RNF115 SLC30A7 ARF4 MTMR11 TNIP3 FKBP15 GRB10 TTC33 MAP3K4 SRPK2 NFKBIZ TEX14 TMEM208 ZFX DDX17 SLC25A48 CD55 NTN1 CARD8 DENND5A CD209 SESTD1 TUBA4A KMT2C METTL6 FUNDC2 DUSP16 RPS6KA3 PGAP2 SASH3 UBD MT-ATP8 DTNB DYNLL1 LIMS1 RAB1B LONRF1 RPL28 SNTB1 PLIN3 SEMA3D SLC6A12 NRP2 SSH1 PRSS23 ROR2 BRCA2 RPS27L GIMAP7 PPP1R10 SNX3 TMEM135 ALCAM ITM2B FGR UBASH3B TMEM217 ARID2 HEATR9 TNFSF15 ALDH1A2 CRYM LAIR1 ECE1 MSR1 NASP ZNF586 DPYSL2 RHCG C1QA CD4 SUMO2 SLCO2B1 MADD CD163 NUMB IL7R TNFAIP2 CCL2 CAMK2D NOCT POLR1H RFX3 IL1A ERICH1 NAV2 MEGF9 PTGS2 NIT1 EPRS1 CHEK2 TIMP1 PLCG2 PRDX6 C21orf91 OGDH CCDC200 SLC2A14 IFNB1 PBDC1 RGL1 XBP1 TCEAL9 AEBP2 AFAP1 MT1A TCF7L1 PICALM ASB3 MREG SPP1 PDK3 SNX2 S100A8 SELENOF TPD52L2 ABCA5 OR2I1 SMCO4 PDSS1 ITGB2 CPNE8 FDX1 PNISR RGS9 DPF2 SCG3 SON JAG1 PSMB1 DUSP6 C6orf62 IFNL1 KLF4 TLK1 GRAMD1B ETV3 PHF20L1 CLASP1 LRRFIP1 HTR2C HEXB VPS13B CCL15 TALDO1 GRN FNBP1 ZCCHC7 ESYT2 LYZ CTSZ INSL6 ANKRD28 USP34 PLS3 FOXP1 CTSB SLAMF8 RAD18 COLQ SEMA3A EIF6 LGMN MYL6 QTMAN MYO1E ITGAV RGS1 IGFBP4 RASAL2 MRTFA ARHGEF2 SLC2A13 SPAG9 ZFAND3 INHBA ABR PSAP FCGR1A MAT2A PMAIP1 RALA GPR84 HLA-DQB1 REV3L CCDC6 FNDC3A HCK PLA1A JUND HMGN1 REL DYNC2I1 ERP29 OSTF1 PEF1 TMEM38B MSN MAFB NOD2 PPP1R11

Column: jvi.01962-24-s0004.xlsx-TableS7-Table_S7
Genes (1241): NKAPD1 GTF2E2 VPS35 PCCA DPH6 ATP1B3 ZNF407 TRIB1 MRPL40 CYTH4 CALCRL CCDC200 HSPBAP1 CTDNEP1 SIGLEC14 NUBPL TMEM126A NINJ1 SP140L CDK6 CALU HLA-E ARL5B RND3 EIF2B3 MACF1 PCMT1 RAB7B CREG1 PHB2 MTHFR SMIM30 CLPB GBA1 MS4A4A SRSF2 FFAR2 ART3 NKIRAS2 CWC27 MAP3K20 UBA2 SH3PXD2B EVI5 SSH2 TLE4 TMEM60 HPS1 STX17 AK6 RIN2 SPSB1 PRKAR2A C4orf33 SLC43A3 MRPL24 OSBPL3 RUNX3 CXCL12 IFNAR2 LGALS9 ACP1 DNAJC13 PGAP1 RBM23 BLVRA PLA2G15 BPGM CXCL16 GCLC FGL2 DNMT3A ARMCX1 ARMC9 RBM26 MAGED2 OSBPL1A RHOH ADAR TMEM50A YME1L1 PRKCE SRSF3 TATDN1 BATF2 DIPK1A WLS TRIM26 SHMT2 CKAP4 RHBDF2 KIAA0319L CD82 ATG3 PARP4 IKZF1 YLPM1 UBE3C KCTD20 CD81 TPRKB PBX3 NOAZFP RPS6KA2 PLAAT3 LAPTM4A KXD1 PSMA7 FYN RREB1 POLR2A LARP7 OXA1L SSBP3 TOGARAM1 SPP1 SULT1C2 COA4 GALM LONP2 UBE2M LMBR1 RABGAP1L PTPN11 GTF2I OSTC MTHFD1 GAB2 TRIM25 DNAJB6 DPYD WSB1 HSPA9 CYSTM1 EHMT1 TANGO2 SNX11 PRDX5 SRP72 NIN SMARCA4 RBM25 ZDHHC17 VDAC3 ANXA2 HPS3 CACYBP OPHN1 TMEM65 PLP2 EIF3B GLOD4 FXYD6 SLC17A5 BDH2 PDCD6 MSR1 FIS1 TBC1D5 CGAS SIGLEC1 ATE1 LRRC59 PRDX3 ZBED1 RHOB MRPS23 AP1S1 PSME1 DAPK1 CFDP1 LILRB1 MLLT6 SH3BP5 TPR LGALS2 ACTR6 HERC2 PTPN6 NFKB2 LILRB2 TMEM14C HM13 BPTF CD72 URI1 CYBB RBMX TBL1X SCMH1 LMO4 THOC1 TGM2 RELB CMTM3 KPNA6 PPM1L EIF3J C1GALT1 NUDT3 REV1 BLTP1 R3HDM1 SKAP2 LAMP2 RBX1 SLC23A2 MRPS21 UXS1 CNPY3 MTR CCL2 SREK1 CD2AP SND1 SLC38A7 IFNGR2 RPN1 NAA50 WNT5A CCT7 NANS HSPA4 PARP12 FCGR2A ARFGEF2 C19orf38 FAF1 APOBEC3F NUP58 DARS1 SMCR8 ZFYVE28 RBL1 NPC1 TUBGCP2 SLC1A4 TRIM5 FAM135A RIF1 SESN3 BLTP3A GMPR TRPC4AP CTSH CTSC ENY2 NDUFA10 TIFAB CCDC82 SSTR2 PHB1 NRIP1 RRM2B RACGAP1 GABARAPL1 JARID2 TLK2 SDCCAG8 MARCO CCR1 UBE2D1 MGMT SPRED2 GSPT1 ATRAID CNP FAM111A CDA EVI2B CYTH1 PABPC4 ATRX HSPA5 SLC38A5 CREB3 DUSP3 RRAGC EPHB2 POMZP3 AFG2A POM121 CTBP2 PIBF1 TBC1D1 EIF2A WNK1 MGLL EHD4 GCNT2 DDX39A PHACTR4 UBA3 ATXN1 ABHD2 HERPUD2 MAEA TASL IFIT5 EEA1 JTB NCOA3 CCDC18 NAA20 SNX20 S100A8 PNP REV3L MRPS5 MRPL27 DSTN DOCK5 ZMYM4 BLTP2 BTK RTCB GBP7 TENT5A MAPKAPK2 EIF2AK2 CCT2 ZMYND11 SLC15A3 BUD31 GALNT1 TLN1 ZFP36 PIAS1 IL2RG HELZ2 CACNA2D4 SF1 RWDD1 ZFYVE26 CAMK1D NSUN7 ANTXR2 IFITM2 EIF2AK4 NOL8 CMTR1 PPP2R1A PIK3C2A MRPS35 KLF7 RETREG3 HAVCR2 IQGAP2 PRRC2B EIF3I MITD1 MAPKAPK3 PLEKHB2 SDHB CPNE3 RAB11A GRIPAP1 EDEM1 DESI1 POLR1D ATG12 MOV10 MICAL2 SRI ZBP1 SERINC5 CKAP5 RAB8A EXOC4 NAGK CHCHD1 FAM3C LGALS3 TMEM123 CCT8 PXK CD47 CDC42EP2 PALM2AKAP2 SLC2A3 RPTOR ZXDC SPATA13 POLDIP3 GSAP RBPJ WDPCP MARCKS UBE2D3 H1-2 RNPEP TMBIM4 ELOC PDE7A TGM1 GEN1 ELL VSIR FCHO2 AFF1 SGPP1 MTOR PI4KA TNKS2 FBXO8 LGMN SPATS2L GNL2 SPIRE1 ZNF83 C1orf21 LNPEP RAB29 SNX4 SEC61G RAB1A FBXO7 ADAM19 NFKBIE RTN3 NAA15 ADAM10 UBE2F PREX1 NFE2L2 TMEM131 SRSF10 ADIPOR2 SLFN12 TNS3 CISD2 AKR1A1 DST ACOT9 BDP1 NDUFB3 TAP2 TRIO FLOT2 MBD5 RFWD3 XIAP MSH3 HNRNPM C5AR1 MLLT10 SCARB2 HNMT STAG1 ATP1A1 UPF3A VCPIP1 PABIR3 CHRNB1 LRPPRC NDUFA6 MOB1A SYAP1 SLC39A11 AKAP7 APOBEC3B PLCG2 H2BC21 AKR1B1 RCC2 BST2 SNU13 ITM2B CWC15 JKAMP HIPK2 TRRAP FAM133B MPC1 OLR1 POLR2H OLA1 MAPK1 DDX21 MRPS16 UGGT1 SMU1 TATDN3 HMGCR GIMAP4 PAXBP1 TOR1AIP1 SHLD2 ZNF844 GRN CNDP2 TMEM171 PCMTD1 PNRC2 H3-3B VGLL4 MTDH CEP170 RUFY4 APOBEC3G NAPA ZC3H12A CYP27A1 BBX SPART SRGAP2C ABCC5 AHCTF1 DYNLRB1 RAB3GAP1 NNT SETD3 PLA2G4A MAFB USP3 EIF2S3 NHSL1 LENG8 IRF7 ZFYVE16 MAP3K13 SH3RF1 TLR2 ABL1 RPF2 TRAPPC4 ZNF609 PNN ELF4 CD36 R3HDM2 FCGR3A FTH1 MTIF2 ERGIC1 MPHOSPH6 MBTD1 TMED9 ATP6V0A1 ANPEP PTPRM LZIC ARL8B TENT2 NUP62 UBE4B GNPTAB JUP MRPL3 GTF2H3 RPL7L1 RAP1B MANBA EXOSC10 COMMD1 CD33 GIGYF2 MBP TMEM106A CLN5 SELPLG RASAL2 PER3 HIP1 LCP1 RFX5 UBE2D2 EIF4G1 ASXL1 NDUFA13 ICAM2 TSPAN33 RICTOR IKBKB ZFP36L2 EIF4A1 CAB39 TIMMDC1 COPS3 FMR1 PGS1 CASP10 BIRC2 CHP1 SLC25A13 OSBPL11 HTT MNDA ZNF107 ACO2 SLC2A13 HK3 SSBP2 MED13 GLYR1 SLFN12L CDS2 HAX1 CEP350 RAB7A EIF3H EPAS1 TCP1 C3orf38 RNF168 TOP2B PIK3CD BCCIP DGUOK HYCC2 ATP6V1A SERPINB2 SRFBP1 CD37 ALDH3A2 LRRC25 TMPO SPECC1 LAG3 ATRN BRD2 TUFM SCP2 HSH2D FBXO6 TFAM EIF3M SUCLG1 SNX29 CYTIP PAX8 FARSB RIT1 DOP1B CHD1L ZNF804A RCC1 SDF2 BMPR2 ZYG11B BTN3A1 DENND10 CAPN2 AKIRIN2 MYO9A GTPBP2 COX7A2 MYD88 SEC14L1 SHFL HK1 CKB HESX1 POGLUT1 OAZ2 ATP6AP1 SPG11 TOMM5 NRIP3 TMEM165 PPA2 GGA1 CDK5RAP3 APOBEC3H ENPP4 PDCD10 TIMM9 OSBPL9 ITPRIP SLBP IFI16 PLEKHO1 HSD17B12 MAN1A2 IER5 PSAP VPS28 CAPNS1 APEX1 PDS5A EBP ESF1 CNTRL MILR1 CPM ENDOD1 DDX18 GNA13 ANKIB1 NRBF2 NEXN GALC SNN TCF25 SRRM1 KHDRBS1 SUMF1 FGF13 STIP1 CSRP1 PSME4 MAPRE2 PRXL2A RASGEF1B AGAP3 SYT11 HMGCS1 MTMR10 ERN1 EIF4G2 PDE4D AGO2 CREB5 C1QC PSEN1 IMMT TPP2 DNAJC10 SRGAP2 GNL3 PRPF38B SESN2 VCL DAP PHF11 DDB1 STX8 LEPROT SCAPER PKN2 CHMP2A HDAC2 CARD16 CD164 OTUD4 NADK ZNF350 DDX52 BTN3A2 HNRNPR TAF9 RELA H2BC5 SNRPE CCDC32 EIF3E TRIM56 CASP3 DMXL1 WBP11 POMP SMARCC1 PEX11B SDAD1 NEU1 GOLIM4 STAP1 BCL2 PARP8 MRPL36 ACVR2A SPTLC2 ARHGEF11 MAPKAP1 SEM1 GPRIN3 TGOLN2 SUZ12 PDCD1LG2 CLEC5A GPSM3 AP1S3 CCDC167 SUPT16H IPO9 ANKRD36 PPM1G SDS CPEB2 TOR3A HNRNPA3 XRCC5 TINF2 AZI2 SNRPB UBE2L3 IL17RA SETD7 USP25 SEC11A GPR137B LRP10 GIMAP2 GTPBP1 CTTNBP2NL MRPL47 TRAF3 USP18 SELL EAPP PRP4K SNX8 CD151 ELAVL1 ST8SIA4 ADI1 PGK1 DLAT HYCC1 RAB9A VDAC2 KAT6B TRIP4 DOK3 RCOR1 SRA1 AGPAT4 RBIS TMTC2 PABPN1 MPV17 ACOT11 HNRNPD IWS1 NAP1L4 MKRN1 KIAA1958 PPP1R18 ZMIZ2 MLXIP USP24 NFKBID TMEM258 TMEM62 ADNP RPL26L1 RASGRP3 KPNB1 ZCCHC2 EVI2A PTGES3 MMP14 RAB39A SAP18 GOLGA4 COG4 NECAP1 BRK1 TIPARP METAP2 TXN2 CCT3 MAP1LC3A TFCP2 POLE3 SCIN SEC61B FHIT HECTD1 PDGFRL SEC63 ARID1B FARS2 TRIM14 PNPT1 KMT2C PRCP BLOC1S6 SF3B3 RILPL2 EIF4H SMAD5 KIAA0232 ITPA RPL28 RFX7 GOPC PHF14 AFG3L2 PTPN1 SRSF9 DMXL2 SLC25A28 SLC8A1 APOBEC3C MANBAL SLC49A4 NFE2L1 EIF3G ACBD6 GRINA TMEM117 RABEP1 DYNC1H1 APOO OLFML2B MPHOSPH9 MOB1B TRAPPC2L GPR141 DCTN4 CREM ZNF24 TTLL5 PANX1 CHCHD3 WASHC2A PDIA4 PIK3AP1 MRPL33 C1orf122 GLCCI1 SLC12A7 VPS29 LY6E SSB CSAG3 RPA1 SIGLEC9 IL1B PIWIL4 ITGAX CDC50A LAMTOR5 ROCK1 CS EFTUD2 USP10 RASA2 SNRNP200 PSMB9 DNAJC1 TMEM245 CMC2 BAG1 CTDSP1 TMEM192 NARS1 ALPK1 LARS1 NCOA7 SHOC2 CLDND1 NFAM1 MTRFR COMMD10 SECISBP2L YTHDC2 LSM6 VAT1 RNF114 ITGB1BP1 ST13 CDC73 DTX3L TSPAN3 HS2ST1 CLPTM1L CDC123 PAX5 OTUB1 RBM3 SLC12A6 IRF4 GTF3C6 JADE2 DUSP5 NPIPB5 TUBGCP3 BLOC1S2 HSD17B4 PTP4A1 PCM1 ARF6 TTC9C B3GNT2 NAA38 EIF4E3 NBPF14 UBE2E3 POLR2I SNX17 HIKESHI WWOX MRPL18 LMBR1L TNFSF8 PPA1 UBAP2 TOPBP1 CCT5 CMPK1 SF3B5 MVB12B NT5C2 COMMD9 BLNK PPIH CDK5RAP2 PLPBP PIGN UBR2 ARL5A TAGLN2 TMEM167B LMBRD1 STARD4 LTA4H C1QA TMED2 RAB2B HDLBP JAK1 GET3 HINT1 TIMD4 MMP19 SNRPC CYP20A1 COPS7A FOXN2 PIK3R5 NOP58 SRSF6 L2HGDH UHMK1 PRDX1 CLEC4A IL7 CMSS1 ASAH1 ETV7 EXOC6B RBMS1 HMGN3 LILRB3 HPS5 SEMA4A SF3A3 ETV6 MGST2 FTO THEMIS2 CDC37 MRPL51 TAF1D TAB2 AXL MB21D2 HDAC9 PLCB1 EIF4EBP2 LPAR6 PIAS2 MTHFD2 ABCE1 SLC3A2 SRGAP2B NBPF9 MTCH2 LGALS3BP CYB5R4 ANO6 TMTC1 MYLIP SPI1 TUT4 CNBP PITHD1 FBXO11 LILRA5 ABRACL TMEM150B RBM17 BAK1 MARCKSL1 OPA1 HMGB3 TCF4 TENT4A GBE1 ATP6V1E1 PRLR UVRAG KPNA2 FPR3 EXT2 CTSK FAM204A ISG15 ODF2L MAST2 ATP10A RASA1 CSNK2B TIMM23B SRP9 ECHS1 EDARADD THOC7 TUBB6 RGL1 BCL2L13 CCDC12 PUM3 FAM177A1 MPZL1 MFSD1 TARDBP THADA NDUFB9 CSTA TIMM10 SEC13 SUCLG2 CCDC69 FOCAD NCEH1 AUP1 RNPS1 HNRNPDL TYW1 DCTN1 SNRPD1 LGALS8 TAF1 RBM39 NBAS SQSTM1 MCMBP DHRSX RANBP2 ARSB MEF2D TET2 BAZ2A FN1 TAFA2 ITGB3BP MYCBP2 PIGX PARP11 TFDP1 CD68 ATXN10 OS9 USP1 SCLT1 DTNA CCNY KCNMB1 PPP3CA CLIC1 SYNGR2 PPP1CC KLF9 ADA2 TRA2B NUDT5 PET100 CSRNP1 IGFBP4 LAMP3 COMMD8 STAC3 METTL5 PDSS2 RBM6 DIS3L2 MAD2L1BP H4C8 LAMP1 SEMA4D TIAL1 KLHDC3 KDELR2 ACTN1 TOR1B NFIL3 NFATC3 SUB1 PCBD2 CCDC186 SPIN1 ERP44 SAP30BP RIC1 TLR3 EDN1 SLAMF1 GRIN3A ZNF618 SLC38A6 MRPS7 SRPK2 COMMD4 LMAN1 RSL1D1 PHF19 RSF1 MICB IBTK PHF3 AFTPH YWHAG STAT5A MOB3A TCEAL4 FNBP1 GPR65 NDUFS1 LXN KRTCAP2 CADM1 SSU72 JAZF1 ARHGAP25 HNRNPF SDHD DHX9 EPB41L3 WIPF1 FGD2 MAX SSBP1 ANAPC16 VASP ARRDC3 ARHGEF6 MT-ND4L AHR PPP3CB STRAP TEX14 CR1L GLUL CTSZ LIMA1 PRPF8 PRRC2C MDK

Column: jvi.01962-24-s0004.xlsx-TableS10-Table_S10
Genes (37): TYROBP SAT1 PNRC2 CHMP1B REL G0S2 DNAAF1 FOSL2 RSRP1 PDE4D GPSM3 STAT4 MT-ATP8 RGS9 IER3 TRAF1 MT2A GADD45B SERPINB1 WBP2 ELOB CRLF2 ATP5ME DLD IL23A ISG20 CCR7 TNFAIP6 SEC61B DHX58 LITAF CFLAR MAP1LC3A MS4A7 EMP3 ISG15 NDUFB1

Column: jvi.01962-24-s0004.xlsx-TableS11-Table_S11
Genes (116): HSP90AB1 CTSZ TNFSF10 GAS7 TRIM25 PKM NAMPT NCKAP1L TRIM22 LAP3 MT-ND1 IFI27 LPP IGF2R S100A4 CXCL9 FPR3 OAS3 PTPN12 VOPP1 RBM47 ACSL1 IFI44L FMNL2 KCNMA1 SPP1 TNS3 RNF19B FAR1 POMP CTSB P2RX7 FYB1 MACF1 DIAPH2 IL31RA VAMP8 CXCL11 GBP1 SLC9A9 RNASE1 DNAJC13 MSR1 FTL LARP4B AIF1 MPEG1 SGK1 BAZ1A PLEK P2RX4 GAPDH MCUB DEK FCGR1A ME1 SAMD9L B4GALT5 CXCL10 MT-ATP6 PIK3AP1 APOL3 ANKRD44 IL18BP NIBAN1 PRKCE MITF S100A9 RNF213 ACTB ANXA2 ETV6 CD163 MAML2 PSMB7 NCF1 DRAM1 CAMK2D MT1X LGMN MYOF TLR4 CYBB GCH1 CHST11 DENND5A SLAMF8 LYN AHNAK MT-ND2 DPYD TLR2 PLAAT4 CAMK1D CCL7 ZEB2 TUBA1B STOM PTPRJ MT-CYB GIMAP7 MAPRE2 CCL8 APOL2 JAK2 KDM7A CYP1B1 MT-CO2 SASH1 ENO1 PPIA XAF1 STAT1 CD44 SLC8A1 CCL2

Column: jvi.01962-24-s0004.xlsx-TableS13-Table_S13
Genes (232): ARPC5 DNAAF1 PTGS2 SERPINB1 EMP3 RPS9 HLA-DQB1 EIF1B CNIH4 IFITM1 UBD RPS25 GBP5 RASAL2 RPS12 BASP1 PILRA MS4A4A RPL13A ARL6IP5 CSF2RA MGST3 LAMTOR2 RPL6 C5AR1 DYNLL1 APOE GM2A LILRB2 HLA-DRB1 LYZ CCL23 HLA-DPB1 FCAR MT-ATP8 IL32 HLA-DMA AK8 UBC MT1F S100A9 COMMD6 SAT1 IDO1 CLEC2D HLA-DPA1 SLC2A3 ATP5ME HINT1 ANXA1 WBP2 MAGED2 ANKRD22 HLA-DRA GPR183 ADAMDEC1 TGFBI CYTIP ATP6V0E1 ATP6V1C1 MARCO UQCRB ARMCX3 SEC61B PSMA6 RPL34 RPS19 SERINC1 SDC2 MT2A OASL C1QC C1orf54 CTSD CSTA HIGD2A IL1B COX17 MAP1LC3A CREM TYROBP CIRBP MS4A7 WBP11 FCN1 CD86 LAPTM5 ENTPD1 GRINA ANAPC16 OLR1 CPM LGALS1 RPL37 EEF1A1 ISG15 TPI1 TMEM176B FGD4 RPL15 RPL35 CLEC4E DDX5 AZIN1 COX4I1 GABARAP BCL2A1 RPL10 HCST AP2S1 TMBIM6 PLEKHA5 PLAUR RPS27L SEC62 CHIT1 ATP8B4 ITGB8 SAMSN1 THBS1 TNFRSF1B ARL4C SLC16A10 SRGN CD74 SERPINA1 RPS27A PSMB6 IFITM3 LSP1 BZW1 ENPP2 SERPING1 RPL35A NLRP3 CNIH1 ATP6V1G1 RPL36 SIPA1L1 PLA2G7 NDUFA3 NCOA4 GLMP ZP3 APOC1 ARF1 RPS8 LITAF CD14 RPL28 PFDN5 PLSCR1 H4C3 GPSM3 MAP3K4 IFNGR1 RPS29 CFB H2AZ1 RACK1 HLA-DRB5 HAX1 ISG20 ELOB ARMC9 HLA-DQA1 GPR65 CCL18 EIF4A2 TXN ALAS1 PLD3 PTGES LPXN CFLAR BST2 SSR2 CXCL5 TNFAIP6 LAMTOR4 NDUFA6 CTSK DDX24 H2AC6 RPL18 NACA MMP9 FAU TIMP1 ZNG1B CCR7 CD40 SUMO2 RPL12 H1-2 NUPR1 CXCL8 BCL2L14 CAPG SRGAP1 CALCRL SDS B2M SLC3A2 TMEM205 PRDX6 C1QB MT1G COXFA4L3 C11orf58 RPS27 STAT4 RPL30 ARID5B PFDN1 TNFRSF9 MT1E RPS7 HLA-DQA2 MT1M SLC11A1 SLC16A6 MAP3K13 VMA22 RPL41 RPS26 MGST1 DLD MT1H EEF1D CXCL16 LCP1

Column: jvi.01962-24-s0004.xlsx-TableS14-Table_S14
Genes (221): KLF6 FMNL2 DUSP1 ADAP2 MT-ND5 LHFPL2 CXCL11 FAM168A DDX60L RNF213 WASHC2A SLC8A1 KCNMA1 IRF8 AKIRIN2 CENPP VAV3 SPP1 MT-ND2 MNDA LARP1 EPSTI1 GNAS DIAPH2 FOXP1 HNMT DRAM1 ZSWIM6 MT-ND4 MYO1E WDFY2 SNX29 KANSL1 ARHGAP17 MARCKS FMN1 MYO10 FTH1 NCEH1 MPEG1 SRGAP2B TNIK DHRSX WDR7 OSBPL1A SMURF1 CYTH1 CCL2 TNFAIP8 RNASE1 RNF149 SRGAP2 CD163 ARID1B AOAH ZEB2 ITPR2 MT-ND6 PARP8 ARHGAP10 CYRIB RGL1 UBASH3B NBPF19 RPS6KC1 PARP14 NEURL3 UVRAG ATG7 ADAM17 TRIO RUFY3 NLK ART3 ARL15 MCOLN2 EFR3A FRMD4A SOS1 DOCK4 ST3GAL5 ZNRF2 ATP2C1 RIC1 TLR4 IGF2R CTSZ TRAF3 RASSF4 CHST11 MSR1 ZFP36 DICER1 ADA2 PBRM1 COP1 PARP12 RBM47 UBE2E2 RAP1A CST3 ETV6 IGFBP4 CERT1 FNBP1 MT-CO2 JAKMIP2 LARP4B PIK3AP1 JAK2 IFNGR2 LYN FYB1 FCGRT GPD2 CXCL9 CBLB CPNE8 ACTR3 DOCK2 ACTB MT-ATP6 DENND5A ACAP2 ITM2B TRPC4AP ERBIN DIP2B CXCL10 TMCC1 SMCHD1 RABGAP1L MT-ND1 PLAU CMPK2 PEAK1 PFN1 TCF12 MITF RB1 PCNX1 NRP2 RASGEF1B CTSB ANXA5 SDHB CCL4L2 CD47 GSK3B MGLL PCGF5 TENT2 P2RX7 NCOA2 LACC1 NFKBIA LGMN DMXL2 B4GALT5 SLCO2B1 IL1RN SLC2A6 PRKCE FNIP2 CCL3L1 SLC26A3 PTPRJ TNS3 PML DENND1B VOPP1 SLC9A9 ARL8B SNN ZNF804A MGAT4A FFAR2 SCIMP DOCK8 TBC1D9 ATF5 USP25 ADAR MACF1 STAT1 ERN1 CCNL1 COG5 CSTB NF1 SLC71A2 GAS7 GTF2I AFF1 TYMP SAMD4A CTSC SPPL2A MED13L FUCA1 MT-CYB LSS AP1S2 NAMPT WDFY1 DAPK1 SIGLEC1 MAML2 MYCBP2 LIPA TBC1D22A UTRN PLCL1 NT5C2 MAFB PTMA NIBAN1 TRPM2 ATF4 CAMK1D ATXN7L1
